Paper: PMC10902641
Source: Rummagene, which extracts columns of genes from supplementary tables. Genes are given as human symbols even where the study used another organism, and not in the table's order.

Column: fimmu-15-1368550.nxml-Table_2-Gene
Genes (5): DDIT3, HPRT1, IL6, RPL19, RPL4
